Gene lists read by software from the paper's tables and supplementary files (Rummagene). Names were converted to human gene symbols, whatever the organism studied; row order is not kept.

Genes (8): ERBB2, HMGA2, IMP3, MLH1, MSH2, MSH6, PMS2, PTEN
Column: 41388_2022_2221_MOESM9_ESM.xlsx-Hoja1-Table_S7_Primary_antibodies_used_in_the_immunohistochemistry_analysis
Caption: Supplementary Table S7

Genes (460): ABCA13, ABCA7, ABCD4, ABTB3, ACO1, ACTR10, ADARB2, AFDN, AFF3, AGL, AJAP1, AKAP9, ALDH4A1, ALX4, ANKRD10, ANKRD13D, ANKRD17, ANKRD24, ANKRD54, AOPEP, ARAP1, ARHGAP35, ARID1A, ATAD5, ATM, ATP13A2, ATP2B2, ATP2B3, ATR, ATRX, AUTS2, AXDND1, AXIN2, BAIAP2L2, BCOR, BIRC6, BLTP1, BNC1, BPNT2, BRAF, BRD3, BRIP1, BTBD17, BTBD2, BTBD7, BTBD8, BTRC, C17orf75, C6orf89, CACNA1E, CACNA1S, CALU, CAMTA1, CAPS2, CARMIL2, CASP8, CBL, CBLC, CD163, CDC42BPA, CDC42EP4, CDH5, CHD1L, CHD3, CHD4, CHD7, CHD8, CHFR, CIAO3, CILP, CIT, CNNM2, CNOT1, CNTN5, COL1A2, COL4A1, COL8A2, CORIN, CPEB4, CPXCR1, CREB3, CRTAC1, CSMD1, CSRNP1, CTCF, CTNNB1, CWF19L2, CYP1A2, CYP2U1, DCAF15, DCC, DCP1B, DDX3X, DDX5, DEF8, DGKZ, DHRS11, DHX34, DIP2C, DISP2, DKK1, DLG4, DLGAP3, DMRT2, DNAAF19, DNAH7, DNAJB11, DNMT1, DOCK5, DOK5, DPYSL3, DROSHA, DSC1, DSEL, DSG2, DUSP18, DUSP2, DYNC1I1, DYRK1A, DYSF, EBF1, EHBP1, EIF3J, ELMOD1, ELOA, EP300, EPHA3, EPHB4, EPPK1, ERAP2, ERBB3, ERV3-1, ESPNL, ESR1, ETV1, ETV4, EYA1, F8, FAM53C, FANCI, FBXW11, FEN1, FERD3L, FGFR3, FGGY, FHDC1, FILIP1L, FMO3, FOLR2, FOXA2, FOXG1, FUBP1, FYN, FZD9, GAB4, GABBR1, GALK2, GGH, GIGYF2, GIT1, GNAS, GNAT2, GNG12, GOLGA3, GPATCH3, GRIK5, GSK3B, GSR, H1-0, H2AC17, H4C4, HAUS6, HCFC2, HNF1B, HNF4A, HNRNPAB, HPS1, HS3ST4, HSP90AB1, HSPG2, HTR1A, IDH3G, IFT20, IFT22, IGSF10, INPPL1, INSR, IQGAP1, ITGA3, ITGAL, JAK1, KANSL1, KAT2A, KAT2B, KDM5C, KDM6B, KDR, KEL, KHSRP, KLHL35, KMT2A, KMT2C, KMT2D, KRAS, KRT23, KRTAP19-5, LACTB2, LAMC3, LARP1, LARS1, LEPR, LIFR, LIMCH1, LIPF, LIPT1, LRFN5, LRP1, LRP2, LRP5, LRRK2, LTBP4, LYSMD3, MACF1, MAGEB10, MAGEE1, MALRD1, MAN1B1, MAP2K4, MAP3K11, MAP3K12, MAP3K15, MAP4K2, MASP1, MAX, MBD6, MDC1, MED12, MEIS2, MFAP1, MGA, MGAT1, MICAL1, MKI67, MMP28, MRPL12, MSH3, MSH6, MSL3, MYH9, MYO1A, NAP1L3, NARS1, NAV3, NCDN, NCF4, NCOA3, NCOR2, NDN, NOL7, NPC1L1, NPHS2, NR2E1, NR4A3, NR5A2, NRK, NUDT10, NUDT13, NUP214, OBSCN, OLFML2A, OMG, OR13H1, OR4N2, OR52D1, OR6B3, OR6C65, OR6C75, OR8B12, PAPPA, PAPPA2, PAX1, PAX6, PBDC1, PBX1, PCDH8, PCDHB1, PCDHGA12, PEX2, PFAS, PGD, PHF3, PI15, PI4KB, PIGS, PIK3CA, PIK3CD, PLAT, PLCH2, PLEKHG1, PLOD1, PLRG1, PLXNA1, POGLUT3, PPM1D, PPP1R10, PPP1R16A, PPP2R1A, PRKCE, PRKG2, PRLH, PRR15L, PTCH2, PTEN, PTGER4, PTPN13, PTPN14, PTPN7, PTPRF, PUS7, PWWP2A, PXDNL, QKI, RAB23, RAB26, RAB3B, RAB40C, RAE1, RB1CC1, RBBP6, RBM10, RBM22, RBM38, RHOBTB3, RHOG, RHOH, RICTOR, RIMS4, RNASEL, RNF112, RNF34, RNF43, RPA4, RPE65, RPL22, RRAS2, RSF1, RUNX1, SALL1, SAMD8, SBDS, SCN4A, SEMA6D, SENP5, SET, SETBP1, SETDB1, SI, SIN3A, SIPA1L2, SKIC3, SKOR1, SLC17A1, SLC19A1, SLC30A6, SMAD6, SOCS4, SON, SOX9, SPHKAP, SPTAN1, SSC5D, ST7, STAG2, STAMBPL1, STARD3, STARD8, STAT1, STAT3, STAT5B, STK35, STOX2, STRN, STRN3, STX17, SUFU, SUGT1, SV2A, TACC2, TAF1, TAL1, TCERG1, TCF12, TDRD9, TEX14, TGFBR2, TGIF1, TIAM2, TICRR, TIGD3, TMED9, TMEFF2, TMEM131, TMEM164, TNKS2, TNS4, TNXB, TOP3B, TOX, TP53, TP53BP2, TRAP1, TRIM27, TRIP11, TRIP12, TRPC7, TRPV5, TRRAP, TSFM, TTC28, TTLL11, TTN, TXLNG, TXNDC5, TXNDC8, UBR5, UBXN6, UGGT2, ULK2, UNC119, UNC119B, UNC13B, UNC45A, UNC5D, USH2A, VASH2, VIM, VWA3A, WAC, WDCP, WDR3, WDR6, WDTC1, WNT8B, WWP2, XYLT2, YBX2, YTHDF2, ZAP70, ZEB2, ZFHX3, ZFX, ZMYM6, ZNF157, ZNF440, ZNF573, ZNF608, ZNF609, ZNF648, ZNF750, ZNF79
Column: 41388_2022_2221_MOESM6_ESM.xlsx-Hoja1-Unnamed_1
Caption: S3. A total of 532 variants were reanalyzed in the validation process (Supplementary Table **S4**)  Supplementary Table S4

Genes (365): A3GALT2, ABCA10, ABCB5, ABCG1, ACADM, ACE, ADGB, ADTRP, AGFG1, AKAP12, ALAD, ALPG, ANAPC4, ANO1, ARFIP2, ARHGEF33, ARID1A, ARMCX4, ARRDC3, ARSG, ASTN2, ATAD5, ATG4D, ATM, ATP13A5, ATRX, B4GALNT4, BCAT1, BIRC6, BLTP1, BRDT, BRI3BP, BTBD7, C2CD3, CACNA1A, CACNG8, CAMSAP1, CAMSAP3, CASZ1, CATSPERT, CCDC159, CCDC88A, CCDC90B, CCL2, CD109, CD84, CDH7, CDK13, CDKL4, CELF6, CEP192, CEP85L, CERK, CFAP46, CFAP91, CHRNB1, CHST15, CHST9, CLEC4G, CLK3, CNDP2, CNGA3, COL11A1, COL16A1, COL6A3, COLQ, COPB2, COPS4, CORO2A, CPNE3, CRIP2, CRISP1, CRTC3, CSRNP1, CUBN, CWF19L2, CYP1A2, DCAF12, DDX5, DEK, DENND6B, DGKI, DHX34, DIS3L, DNAAF19, DNAH7, DNAJB11, DNER, DOCK10, DOCK5, DPF1, DPH1, DPP6, DSC1, DYNC1I1, DYRK1B, DYSF, EFCAB7, EFR3B, EHBP1, EIF3J, ELAPOR1, ELFN1, ENGASE, EOMES, EP300, EPHX2, EPPK1, ERAP2, ERN1, ESR1, FAM114A1, FAM135A, FAM135B, FANCI, FAP, FASN, FASTKD5, FOXE1, FRAS1, FREM3, GAREM2, GDF1, GFM1, GLI3, GLIPR1L2, GNAT2, GOLGA3, GOT1L1, GPATCH3, GPR152, GPR156, GPR33, GPR87, GRB14, GRM1, GSPT1, GUCY1A1, H4C4, HAND2, HAPLN1, HIC1, HNF4A, HNRNPH3, HNRNPR, HRK, HYDIN, ID4, IFT20, INVS, ITGA8, JAKMIP3, KAZN, KCNH8, KCNJ15, KEL, KIF11, KLHL11, KMT2C, KRR1, KRT12, KRT23, LAMA1, LARS1, LHX1, LIPT1, LLGL2, LMX1A, LMX1B, LRP12, LRP1B, LRRC52, LRRTM4, LYST, MAGEE1, MAMDC4, MANSC4, MAP2, MAP2K4, MAP4K2, MAPKAPK2, MAST1, MDFIC, MED12L, MED15, MEGF11, MEIS2, MGAM, MLPH, MOV10L1, MRTO4, MSH3, MSL3, MSRA, MYH6, MYPN, MYT1L, NAA25, NAF1, NAV3, NBEAL2, NCKAP5, NDST3, NIPBL, NKRF, NOL4, NPLOC4, NR3C2, NR4A3, NRXN1, NUDCD1, OAF, OAS2, OBSCN, OPLAH, OR10Z1, OR11H4, OR2Y1, OR51V1, OR52E4, OR6C2, PACRG, PALD1, PARP14, PCDH8, PCDHB1, PCMTD1, PDCD11, PELI3, PEX2, PEX6, PFKFB2, PHF3, PIDD1, PIEZO1, PIEZO2, PKP4, PLEKHM1, POGLUT3, POLQ, POU3F2, POU4F2, POU6F2, PPP2R5A, PRKAG2, PRKD3, PRRG2, PRTG, PURG, PUS7, PXDN, RANBP6, RELN, RESF1, RHBDL3, RHOBTB3, RIMS1, RIMS4, RMDN1, RND3, RNF112, RNF145, RNF31, RPAP1, RTBDN, RYR2, SACK1H, SBDS, SBF1, SCN2A, SCN9A, SEC31A, SELENOS, SEMA6D, SEMA7A, SENP7, SET, SHANK1, SIGLEC15, SLC18A2, SLC27A5, SLC30A6, SLC36A3, SLC39A11, SLC8A2, SLIT2, SLITRK4, SLX9, SON, SOX8, SP4, SPHKAP, SPRED3, SPRR3, SPTAN1, SPTBN4, SPTBN5, SRCAP, ST6GAL2, ST7, STK35, SYNE2, SYNGR1, SYT7, TADA2B, TAGLN2, TAPT1, TCF3, TDRD9, TENM4, TEX14, TGIF1, THEMIS2, TICRR, TM2D1, TMC5, TMED9, TMEM132B, TMEM40, TNR, TOP2A, TRHR, TRNT1, TRPV4, TSLIG2, TSLIG3C, TSPO2, TTC28, TTC3, TTC39C, TTN, TXNDC8, UNC13C, UNC13D, UNC80, USF2, VGF, VIM, WDCP, WDR70, WDR87, WDR90, WWP2, YBX3, ZC3H11A, ZDHHC12, ZEB2, ZFP91, ZFR, ZHX2, ZIC1, ZIC5, ZNF148, ZNF239, ZNF343, ZNF423, ZNF444, ZNF536, ZNF556, ZNF573, ZNF784, ZNF786, ZNF804B, ZNF880, ZNF883
Column: 41388_2022_2221_MOESM7_ESM.xlsx-Hoja1-Unnamed_1
Caption: normal mouse tissue as a control, identifying a total of 395 variants (Supplementary Table **S5**)  Supplementary Table S5

Genes (96): ABCA7, ADIPOR2, AJAP1, APOBR, ARHGAP35, ARID1A, ASPM, ATP5F1B, ATP6V0D1, ATP9A, BOLL, BTBD2, CACNA1E, CCDC9B, CDC42EP4, CIT, CLIP2, CLRN2, CRYBB1, CTCF, CTNNB1, DIPK2B, DLG4, DNAJC30, DPF3, DPYSL3, ERO1B, ESR1, FAM131B, FBH1, FKBP2, FOLR2, GFRA1, H1-4, INTS1, IRF5, JADE2, KAT2A, KLF5, KSR2, LAMA5, LRCH2, LRP2, LRP5, MAP4K1, MAX, MED12, MIEF2, MMP24, MMP28, MYBBP1A, NCOA3, NCS1, NEFM, NFKB2, NMUR1, NOXA1, NR2E1, NUP160, NYX, OLFML2B, OR8D4, OR9A2, PIK3CA, PPP1R13L, PRMT9, PTEN, PTPRQ, RAB11FIP2, RB1CC1, RGP1, RRAS2, SDK1, SEC61A1, SIGLEC1, SLC19A1, SLC32A1, SPTAN1, SPTBN2, SRSF3, STXBP5L, TMEFF2, TMPRSS11A, TRIP12, TRMT9B, TRPV5, TSSK6, TUBA4A, VCAN, WDFY4, ZFX, ZGPAT, ZNF516, ZNF525, ZNF750, ZNF79
Column: 41388_2022_2221_MOESM3_ESM.xlsx-EEC-3-SYMBOL
Caption: depth (range = 30–70×), recording the somatic variants identified in each sample (Supplementary Table **S1**)  Supplementary Table S1

Genes (533): AAK1, ABCA12, ABCC1, ABCG8, ABI3BP, ABTB2, ACAD9, ACP2, ADAMTSL1, ADCK2, ADCY6, ADCY8, ADGB, ADGRA2, ADO, ADORA2A, AFDN, AKT2, ALMS1, ALOX15, ANKRD13C, ANKRD30B, APBA1, APEH, APOB, ARHGAP1, ARHGAP20, ARHGAP28, ARHGEF6, ARID5B, ARPP21, ARRDC2, ARRDC3, ASAP2, ASCL1, ASH1L, ASPN, ASTN1, ATF7IP, ATIC, ATN1, ATP10A, ATP1A1, ATP2B2, ATP6V0A1, ATP6V1F, ATRX, BBS9, BCAP29, BCHE, BCL10, BCL11A, BCOR, BHLHA9, BLTP1, BMP6, BPI, BRMS1L, BTNL9, C1QTNF2, C2CD3, CA5B, CBY2, CCDC186, CCDC22, CCND1, CCSER1, CD163, CD19, CD274, CD276, CDCA7L, CDH13, CDH17, CDK18, CDK5R2, CDKN1A, CELSR1, CEP192, CEP76, CFAP184, CFAP221, CFAP54, CFP, CHD3, CHD7, CHD9, CHIA, CHRM4, CHST6, CIAO3, CLASP1, CLCA2, CNNM1, CNR2, CNTN2, COBL, COL11A1, COL22A1, COL4A1, COL5A1, COL5A3, COL9A3, CREB3, CSNK1E, CSTF2T, CSTL1, CTRB2, CTSD, CWH43, DAGLB, DDX31, DDX43, DDX54, DENND2A, DMRT2, DMXL1, DNAH2, DNAJB14, DNMT1, DOCK1, DOCK3, DOCK5, DPP10, DPP9, DPYD, DRGX, DROSHA, DSCAML1, DUSP21, ECM2, EEF1D, EFCAB8, EGFL8, EGR2, EIF3J, EMILIN1, ENPEP, ENTREP3, EP400, EPHA3, EPHB3, EPS8L2, ERBB3, FAAP100, FAM114A1, FAM135A, FAM161A, FAM234A, FAM234B, FAM89B, FANCI, FAT3, FBXL8, FBXO10, FBXO40, FCRL3, FDX2, FEZF2, FGF2, FIBIN, FILIP1L, FLOT2, FMNL3, FMO3, FOXP1, FRY, FSCB, FUT7, FZD10, FZD7, FZD8, GABBR2, GALNT11, GARRE1, GATA5, GCM2, GEMIN8, GGPS1, GMNN, GMPPA, GP1BA, GPC6, GPR179, GPR183, GRN, GRPEL2, GSPT2, GUCA1B, H2AC13, H2BC1, HAS1, HELQ, HGFAC, HGS, HK2, HMCN1, HRNR, HS3ST4, HSF5, HTRA3, ICE1, IFI6, IFT140, IGDCC4, INF2, ING1, INPP5E, INTS13, IQCB1, IQCF5, ITGA8, ITK, ITPR1, ITPR2, ITPRID1, ITPRIPL2, JAKMIP1, KAT2B, KBTBD12, KCNB2, KCNH3, KCNJ11, KCNT1, KDM4A, KDM6B, KIAA1549, KIF1C, KIF5B, KIRREL1, KMT2B, KPTN, KRT20, KRTAP13-3, L1CAM, LACTB2, LAMA2, LAMB1, LAMB4, LARS2, LIN9, LIPF, LMTK1, LMTK3, LOXHD1, LRP1, LRRC23, LRRC34, LTB4R, MAEL, MAP10, MAP1A, MAP3K10, MAP4K1, MAST3, MATCAP1, MBD6, MCM3AP, MCPH1, MDGA2, MDN1, MET, MFAP1, MGAT1, MISP, MKRN2, MMRN2, MPZL1, MTCL3, MTMR1, MUC16, MUC2, MUC4, MUC7, MUCL3, MXRA5, MYCBP2, MYH7B, MYO15A, MYO7B, MYT1L, MYZAP, NALF2, NAP1L4, NBEAL2, NCDN, NCSTN, NELFA, NEU2, NFE2L2, NHS, NIPSNAP3B, NKD1, NKX2-5, NLRP10, NOTCH1, NOVA2, NPR2, NTN3, NUDT10, NUP210, NWD2, NYAP2, OBSCN, OGDHL, ONECUT2, OPLAH, OPRD1, OR10J5, OR11L1, OR13H1, OR51T1, OR8B12, OR8B8, OS9, OTOGL, P2RX7, P2RY2, P2RY6, PABPC5, PADI3, PAK4, PAN2, PARD6G, PATL2, PATZ1, PAX1, PAXBP1, PCARE, PCDH12, PCDH8, PCDHA11, PCDHA2, PCDHB11, PCDHGA12, PCDHGB3, PCK1, PCLO, PCNT, PCNX4, PCSK5, PDE1C, PDE3A, PDLIM3, PDSS1, PDZRN4, PFKFB1, PFN3, PGLYRP4, PHGDH, PHKA2, PHOX2B, PIGQ, PIK3AP1, PIK3CA, PINLYP, PIP, PIRT, PKD1L2, PKD2L1, PKHD1L1, PLEC, PLEKHD1, PLEKHG5, POLG, POLR2A, POMT2, PPP3CC, PPP4R1, PPP6R3, PRAP1, PREX2, PRKCG, PRKCSH, PRLHR, PRPF18, PRR18, PRRC2B, PRSS12, PRSS23, PSKH2, PSMA7, PSME4, PTCD1, PTEN, PTF1A, PTPN23, PTPRF, PTPRJ, RAG2, RANGAP1, RFPL4B, RIMS2, RIPK4, RPRD2, RPS6KA3, RTL1, RYR2, SAMD11, SCN10A, SDHB, SDK1, SDR42E1, SEL1L, SEMA4G, SEMG1, SERPINA10, SETD3, SETDB1, SH2D7, SHROOM1, SIAH3, SIN3B, SIPA1L2, SKI, SLC12A5, SLC13A3, SLC16A8, SLC1A7, SLC25A29, SLC32A1, SLC35F5, SLC51A, SLC60A1, SLC6A20, SLC6A3, SLC71A1, SLFNL1, SLIT3, SNRNP70, SOX9, SP7, SPG7, SPHK2, SPMAP1, SPRR4, SPSB1, SPTBN2, SRPK3, STAT2, STAT5A, STEAP4, STH, STK38L, STOML1, STX18, SUGP1, SVEP1, SWT1, SYNJ1, SYT15, SYT4, SYTL1, SZT2, TAPBPL, TARS1, TCERG1L, TCHH, TDRD6, TENM3, TESK1, TEX15, TEX55, TGFBI, THSD1, TICRR, TJP2, TLR10, TLR5, TMC3, TMEM151A, TMEM170A, TMEM235, TMEM247, TMEM59, TMEM67, TOM1L2, TP53TG5, TRAP1, TRERF1, TRIM3, TRIM55, TRIM60, TRIM8, TRMT10A, TSEN2, TSFM, TSNARE1, TSPYL5, TTN, TUBGCP6, TXNDC16, UBR5, UGT2A1, UNC13A, URGCP, USH2A, USP9X, UTP25, VPREB3, VSTM2A, VTI1A, WDR41, WNK4, WWC3, XPO1, YTHDF2, ZBED6, ZBED8L, ZBTB16, ZBTB20, ZC3H18, ZC3H7A, ZDHHC9, ZEB2, ZFHX2, ZFYVE26, ZNF169, ZNF318, ZNF469, ZNF502, ZNF513, ZNF596, ZNF606, ZNF644, ZNF737, ZNF772, ZNF777, ZNF831, ZNF843, ZNF865, ZNHIT6, ZSWIM9
Column: 41388_2022_2221_MOESM3_ESM.xlsx-EEC-4-SYMBOL
Caption: depth (range = 30–70×), recording the somatic variants identified in each sample (Supplementary Table **S1**)  Supplementary Table S1

Genes (1788): A2M, A3GALT2, AARS2, ABCA1, ABCA2, ABCA3, ABCA4, ABCA7, ABCA9, ABCB4, ABCC3, ABCD4, ABCF2, ABHD11, ABHD15, ABI2, ABL2, ABTB2, ABTB3, ACAN, ACAP2, ACKR3, ACO1, ACP6, ACSBG1, ACSL5, ACTB, ACTR10, ACTR8, ADA2, ADAMTS16, ADAMTS8, ADARB2, ADCY4, ADCY6, ADD1, ADGRB2, ADNP2, ADPRHL1, ADRA2A, AEN, AFDN, AFG3L2, AGL, AGRN, AHCTF1, AHCY, AHCYL2, AHI1, AK8, AKAP12, AKAP13, AKAP9, AKNA, AKR1A1, ALCAM, ALDH3A2, ALDH3B1, ALDH4A1, ALDOC, ALG12, ALG13, ALKBH2, ALLC, ALPK1, ALX4, AMDHD1, AMH, ANK1, ANKMY1, ANKRD10, ANKRD11, ANKRD13D, ANKRD24, ANKRD26, ANKRD28, ANKRD31, ANKRD35, ANKRD53, ANKRD54, ANKRD60, ANKS6, ANKZF1, ANO9, ANXA11, AP1M1, AP1S1, AP2A1, APBA1, APBA3, APLF, APLP2, APRT, AQR, ARAF, ARAP1, ARAP2, ARAP3, ARFGAP2, ARFGEF1, ARFGEF3, ARHGAP1, ARHGAP12, ARHGEF10, ARHGEF12, ARHGEF40, ARID1A, ARID1B, ARSA, ARSJ, ART1, ASB12, ASIC1, ASXL3, ATAD2, ATAD3B, ATAT1, ATF7, ATG101, ATG2B, ATG9A, ATN1, ATOSB, ATP11C, ATP13A2, ATP1A4, ATP2B3, ATP4A, ATP5MGL, ATP5PB, ATP6AP1, ATP8B1, ATP9A, ATXN10, ATXN2, AUTS2, AVEN, AVIL, AVPR1A, AXDND1, B3GALNT1, B3GALNT2, B3GALT4, B3GNT5, BABAM2, BAIAP2L2, BANF2, BARHL2, BATF3, BCAM, BCAN, BCKDHA, BCL6, BCL7C, BCL9, BCL9L, BCOR, BCORL1, BHLHE22, BHLHE41, BIN3, BIRC2, BIRC6, BLTP2, BMPER, BNC2, BNIP1, BOC, BPIFC, BPNT2, BPTF, BRAF, BRWD1, BSN, BTAF1, BTBD17, BTBD7, BTBD8, BTK, C11orf16, C1QB, C2CD2L, C3orf38, C5orf47, C6orf89, C8B, CA3, CA5B, CAB39L, CACNA1E, CACNA1G, CAD, CADPS2, CALCRL, CALU, CAMK1G, CAMKK2, CAMKMT, CAMTA1, CANX, CAP2, CAPN1, CAPN7, CAPS2, CARD14, CARNS1, CASK, CASKIN1, CASP10, CBL, CBLC, CBLN1, CBX1, CCDC174, CCDC183, CCDC88B, CCDC93, CCM2L, CCN1, CCT4, CCT8, CD163, CD180, CD63, CD68, CDC23, CDC42BPA, CDC42BPG, CDC42EP1, CDC5L, CDCA3, CDCA7L, CDH23, CDH4, CDH6, CDHR3, CDK13, CDK5RAP3, CDKL3, CECR2, CEL, CELF4, CELSR1, CENPT, CEP162, CEP192, CEP295, CEP350, CES1, CETP, CFAP300, CFAP44, CFAP46, CGNL1, CHD2, CHD3, CHD4, CHD6, CHD8, CHD9, CHM, CHPF2, CHRAC1, CHRNA3, CHRNA6, CHRNE, CHST1, CHST12, CIBAR1, CILP2, CIMIP2B, CIMIP4, CIMIP6, CITED1, CLASP2, CLCN4, CLCN5, CLCNKB, CLEC11A, CLK4, CLNS1A, CLPB, CLPS, CLUH, CMAS, CMKLR2, CMTM1, CNGB1, CNGB3, CNOT1, CNOT12, CNOT2, CNR1, CNTN3, CNTNAP1, COG5, COL12A1, COL15A1, COL22A1, COL28A1, COL4A4, COL4A5, COL6A3, COL8A2, COLEC11, COLGALT1, COMMD5, COMMD9, COX7A2L, CPD, CPE, CPLX1, CPNE3, CPNE5, CPXCR1, CPXM1, CRACR2A, CRACR2B, CRB1, CREB1, CRELD2, CRISPLD1, CRTAC1, CRTC2, CRYBG3, CSE1L, CSMD2, CSMD3, CSNK1G3, CSRNP1, CTCF, CTDP1, CTSE, CTTN, CTU1, CUBN, CUL4A, CXCL9, CXCR5, CYB5R1, CYB5R2, CYFIP1, CYP2A13, CYP3A5, CYP46A1, CYP4F11, CYP51A1, CYRIA, DACH1, DARS2, DAW1, DBF4B, DBN1, DBX1, DCAF12L1, DCHS2, DCLK2, DCLRE1A, DDHD1, DDOST, DDX27, DDX42, DDX46, DEF8, DENND1A, DENND2B, DENND3, DENND6B, DHRS2, DHX16, DHX9, DIAPH1, DIPK1B, DIS3L, DKK1, DLEC1, DLGAP1, DLGAP2, DLGAP3, DLL4, DMAP1, DMGDH, DMWD, DMXL1, DNAAF9, DNAH1, DNAH11, DNAH12, DNAH14, DNAH17, DNAH2, DNAJB11, DNAJB14, DNAJB4, DNAJB7, DNAJC25, DNAL1, DNM2, DNPEP, DOCK10, DOCK3, DOK1, DOK6, DOP1B, DOT1L, DPEP3, DPF1, DPP6, DPY19L4, DPYD, DPYSL2, DPYSL4, DRC10, DSC3, DSCAM, DSP, DTNA, DTX3, DUS4L, DUSP2, DUSP29, DYNC1I2, DYNC2H1, DYRK1A, DYRK4, DYSF, DZIP1, DZIP1L, E2F5, EBF1, EBF3, EBLN2, ECEL1, ECI2, EED, EEF2K, EFCAB12, EFR3A, EGLN1, EGR1, EIF2B4, EIF3G, EIF3L, ELAVL3, ELFN2, ELN, ELOA, ELOVL2, ELP3, EMD, EML4, EML6, EMSY, ENKUR, ENO2, ENPP2, EP300, EP400, EPC1, EPHA1, EPHA7, EPM2AIP1, EPN3, EPPK1, EPRS1, EPS8L3, ERBB4, ERICH3, ERICH6B, ESPNL, ESRP1, ETFA, ETV4, EVC, EVPL, EXOSC2, F10, F8, FAAP100, FABP12, FAM163A, FAM167A, FAM209A, FAM209B, FAM47B, FAM50B, FANCI, FAT1, FAT2, FAT3, FAT4, FBH1, FBLIM1, FBLN7, FBN1, FBXL19, FBXL6, FBXO10, FBXO4, FBXO9, FBXW5, FCRL6, FER1L6, FERMT1, FERMT3, FEZ2, FGD6, FGFR2, FGFR3, FGG, FGGY, FHIP1A, FHIP2B, FHL1, FIBP, FILIP1L, FIP1L1, FITM1, FLII, FLNA, FLRT2, FLT1, FLT4, FMNL3, FMO3, FN1, FNIP1, FNTA, FOXH1, FPGT-TNNI3K, FREM3, FRMD8, FRS3, FSHR, FSIP2, FTO, FTSJ3, FUBP1, FUS, FUT7, FXR1, FYB1, FYN, FZD1, GAA, GAB4, GABBR1, GABRE, GAL3ST4, GALC, GALM, GALNT12, GALNT7, GAPVD1, GARIN2, GAS2L2, GAS6, GASK1A, GATAD2A, GATB, GBE1, GDAP1L1, GEMIN5, GFM1, GFRA1, GFY, GGT5, GIT1, GJA10, GJB6, GLG1, GLI2, GLMP, GLT8D1, GMIP, GNAQ, GNAS, GNB1L, GNG12, GNL1, GNPAT, GOLGA1, GOLIM4, GOPC, GORASP1, GPAT2, GPATCH2, GPATCH4, GPC1, GPCPD1, GPR153, GPR19, GPR32, GPRASP2, GPX2, GRAMD1A, GREM2, GRHL2, GRIA2, GRIN2C, GRIN3B, GRINA, GRK1, GRM3, GSR, GTF2B, GTF2E1, GTF3C1, GTF3C5, GUCY2D, H2AJ, H3C6, HACL2, HAP1, HAPLN3, HAPLN4, HAPSTR1, HAX1, HCN1, HDAC8, HDC, HDDC3, HEATR6, HEBP1, HECW1, HELZ, HELZ2, HERC2, HERC4, HEXIM2, HGF, HHIPL1, HIRA, HIVEP2, HLA-E, HLX, HM13, HMCN1, HMCN2, HMGXB4, HNF1A, HNF4A, HNRNPAB, HNRNPM, HNRNPU, HNRNPUL1, HOOK3, HOXA1, HOXA6, HOXB7, HOXC10, HOXD3, HPCA, HR, HS6ST3, HSD17B2, HSF5, HSP90AB1, HSPG2, HTR1B, HTR3D, HTT, ICAM4, IDE, IDH3G, IFI27, IFI30, IFITM2, IFNGR2, IFRD1, IFT122, IFT140, IFT172, IFT27, IFT46, IGF2R, IGFBP5, IGSF9, IL17RA, IL21R, IL4, IL7, ILRUN, INPP5F, INPPL1, INSL4, INSR, INTS1, INTS4, IP6K2, IPO11, IQCH, IQGAP1, IQGAP2, IRAG1, IRF1, IRF2BP1, IRF6, IRF7, IRS2, IRS4, ISL1, ISYNA1, ITFG2, ITGA3, ITGA4, ITGA9, ITGAE, ITPR2, ITPR3, ITPRIPL1, ITSN1, IZUMO3, JADE1, JAG1, JAK1, JAK2, JAK3, JAKMIP1, JCAD, KANSL1, KAT5, KBTBD12, KBTBD6, KCNA2, KCNA3, KCNC3, KCNE4, KCNH4, KCNH7, KCNJ11, KCNJ3, KCNK10, KCNMB1, KCTD8, KDELR2, KDM1A, KDM2B, KDM3B, KDM5A, KDM5B, KDM5C, KDR, KEAP1, KEL, KHSRP, KIAA0232, KIAA0408, KIAA1549, KIAA1549L, KIDINS220, KIF13A, KIF18A, KIF1A, KIF26B, KIF27, KIF6, KIF7, KIFC3, KIRREL2, KIT, KLB, KLF2, KLHDC4, KLHDC9, KLHL35, KLK6, KLK7, KLLN, KLRC2, KMT2A, KMT2B, KMT2D, KMT2E, KNDC1, KNTC1, KRT23, KRT24, KRT33A, KRT36, KRT39, KRT71, KRT82, KRTAP19-4, L2HGDH, L3HYPDH, L3MBTL3, LAMA1, LAMA2, LAMA5, LAMB3, LAMC1, LAMC3, LAPTM4A, LARP1, LARS1, LCORL, LCT, LDHC, LDHD, LDLRAD4, LENG8, LENG9, LEPR, LGALS2, LGI3, LGR4, LIFR, LILRB5, LIN54, LMOD2, LMOD3, LOXHD1, LRAT, LRFN1, LRFN2, LRIT3, LRP1, LRP10, LRP1B, LRP2, LRP3, LRP5, LRP8, LRRC36, LRRC4B, LRRC69, LRRC70, LRRC8B, LRRCC1, LRRK2, LRRTM4, LTA4H, LTBP1, LTBP2, LTN1, LY75-CD302, LYSMD3, LYST, LZTS1, MACF1, MADD, MALSU1, MAN2B2, MAN2C1, MAP2, MAP2K3, MAP2K4, MAP2K6, MAP2K7, MAP3K1, MAP3K11, MAP3K15, MAP4, MAP9, MAPK4, MAPK7, MAPK8IP2, MAPRE3, MARCKS, MAST1, MATK, MB, MBD6, MC5R, MCM3AP, MCM4, MCMDC2, MDH2, MDN1, MED12, MED15, MEGF11, MEGF8, MEI1, MEIOC, MELTF, MEOX1, METTL16, MEX3A, MFAP3L, MFN2, MFSD11, MGA, MIA3, MICAL2, MID1, MIDEAS, MIDN, MIER1, MINPP1, MISP, MLPH, MMEL1, MMP14, MMP26, MOCS3, MORF4L2, MOSPD2, MOV10, MPDZ, MPV17, MRC2, MROH1, MROH2B, MRPL47, MSH3, MTA1, MTCH1, MTCH2, MTCL2, MTCL3, MTF2, MTHFD1L, MTHFR, MTIF2, MTOR, MTRFR, MTSS1, MTTP, MTUS2, MUC16, MUC2, MVK, MXRA5, MYADM, MYBL1, MYCBP2, MYCBPAP, MYCN, MYH14, MYH2, MYH4, MYH7B, MYH9, MYO10, MYO15A, MYO16, MYO1A, MYO1G, MYO1H, MYO3B, MYO5A, MYO5C, MYO7B, MYO9B, MYOC, MYOF, MYOZ3, MYPOP, MYT1L, N4BP2L2, NAE1, NAV2, NAV3, NBEA, NBEAL2, NCBP1, NCKAP5, NCOR1, NCOR2, NDN, NDRG3, NEB, NEDD4L, NEFM, NEK1, NEK6, NELL2, NEO1, NET1, NEURL1, NEURL4, NFAT5, NFATC2, NFKB2, NFRKB, NGFR, NGLY1, NHLRC1, NHSL1, NHSL3, NICN1, NINL, NIPA1, NIPAL3, NIPBL, NKX1-1, NLE1, NLRC4, NLRC5, NLRP1, NOAZFP, NOBOX, NOC3L, NOC4L, NOL4L, NOL7, NOTCH1, NPAP1, NPAS2, NPC1L1, NPEPPS, NPHS1, NPHS2, NPY5R, NR2C1, NR3C1, NR5A2, NRAP, NRBP1, NRDC, NRIP1, NRP1, NSD1, NSD2, NTHL1, NTN4, NTRK1, NTS, NUBP1, NUDT19, NUMA1, NUP205, NUP210, NUP214, NUS1, NWD2, NXPH4, NYAP1, OBP2A, OBSCN, OCIAD2, ODAPH, OGDH, OGT, OLIG3, OR11L1, OR13D1, OR2A12, OR2AP1, OR2AT4, OR2B11, OR2B2, OR2G2, OR2K2, OR2Y1, OR4D9, OR4L1, OR4Q3, OR4S1, OR5B21, OR6C75, OSBPL10, OTOA, OTUD6A, OTUD6B, OTUD7B, OXER1, OXNAD1, OXT, P2RX4, P2RY1, PAGR1, PANK4, PANX2, PAPPA, PAPPA2, PAQR7, PARD6B, PARP10, PASK, PATJ, PATL2, PAX6, PAXBP1, PBX1, PBX3, PCDH17, PCDH7, PCDHA12, PCDHA13, PCDHA4, PCDHA7, PCDHA9, PCDHB1, PCDHB11, PCDHGA5, PCDHGA7, PCDHGB1, PCDHGB6, PCLO, PCM1, PCMTD2, PCNT, PCSK6, PCYT1A, PDCD11, PDE10A, PDHA2, PDIA3, PDILT, PDLIM4, PDS5B, PDZD7, PDZRN4, PEAK1, PEBP1, PEG3, PEX5, PEX6, PFAS, PGBD4, PGC, PGD, PGGHG, PHACTR1, PHF12, PHF14, PHF2, PHF21B, PHIP, PHLPP1, PI15, PIAS1, PIBF1, PIEZO1, PIGS, PIGZ, PIK3C2A, PIK3CA, PIK3CB, PIK3CD, PIP4K2C, PKDREJ, PKHD1, PKLR, PKM, PKN2, PLA2G4E, PLAC8, PLCB4, PLCH1, PLCH2, PLCZ1, PLEC, PLEKHA6, PLEKHA7, PLEKHG1, PLEKHG2, PLEKHG3, PLEKHG4B, PLIN2, PLK2, PLOD1, PLPPR5, PLRG1, PLS3, PLXNA1, PLXNA3, PLXNB2, PLXNC1, PMEPA1, PML, PMPCB, PNLIP, PNLIPRP1, PNMA1, PNMA5, PNMA8B, PNO1, PNPLA7, PNPT1, POGLUT1, POLR1C, POLR3H, POM121L12, POM121L2, POMC, POP1, POT1, POU1F1, PPARD, PPARG, PPM1D, PPM1N, PPP1R10, PPP1R18, PPP1R36, PPP1R3C, PPP1R9B, PPP4R1, PPP5C, PPT2, PRDM1, PRDM14, PRDM16, PREPL, PRICKLE1, PRKAR2A, PRKCH, PRKD3, PRKDC, PROB1, PRODH, PROM1, PRPF38B, PRPF40B, PRR14L, PRR23A, PRR23C, PRR5, PRRC1, PRRC2B, PRRG1, PRRT1, PRRT3, PRSS38, PRUNE2, PRX, PRXL2C, PSD3, PSMB11, PSMB7, PSME1, PTCH2, PTCHD3, PTEN, PTGDR2, PTGFR, PTGIR, PTGR3, PTH2R, PTK7, PTOV1, PTPN14, PTPN21, PTPN3, PTPN7, PTPRD, PTPRK, PTPRS, PURB, PUS3, PWWP2A, PXDN, PXMP2, PXN, PYCARD, PYCR1, PYGM, PZP, QKI, QSER1, QTGAL, R3HDM2, RAB20, RAB23, RAB26, RAB27B, RAB3B, RAB3GAP1, RAB40C, RAB44, RAD51AP1, RAE1, RAI1, RALGAPB, RAMP1, RANBP2, RANBP6, RAP1GAP2, RAPGEF4, RAPGEFL1, RARS2, RASEF, RASGEF1C, RASIP1, RBBP7, RBFA, RBM14, RBM28, RBM7, RBMXL3, RBP3, RBPJL, RECQL4, RESF1, REV1, RFPL4B, RFX7, RGL3, RGS5, RHBDL3, RHOBTB1, RHOG, RIC1, RIF1, RIMBP2, RIPK1, RMC1, RMDN3, RNASE10, RNASEL, RNF103, RNF115, RNF139, RNF169, RNF181, RNF19A, RNF213, RNF25, ROBO2, RORC, RP1L1, RPE65, RPL22, RPS6KA2, RPS6KL1, RSF1, RTKN2, RTL6, RTL9, RTTN, RWDD4, RXFP2, RYR2, RYR3, SACK1B, SACK1C, SACK1D, SAFB, SAFB2, SALL3, SAMD12, SAMD4B, SAMD7, SAMD8, SAMHD1, SAMSN1, SBNO2, SCAMP5, SCARF2, SCCPDH, SCGB2B2, SCIN, SCML2, SCRIB, SDE2, SDR39U1, SEC13, SEC16A, SEC23B, SEC23IP, SEC63, SELENBP1, SEMA5A, SEMA6C, SEMA6D, SENP6, SERGEF, SERPINA9, SETD1A, SETD1B, SETD2, SETDB1, SETX, SF3B3, SFI1, SFTPC, SGCD, SGPP1, SGSM3, SH2B2, SHANK1, SHOC1, SHROOM1, SHROOM3, SIDT2, SIGLEC15, SIN3A, SIN3B, SIPA1L2, SIPA1L3, SIRT6, SIX3, SIX5, SKIC2, SKP1, SLC10A5, SLC11A1, SLC12A3, SLC12A4, SLC12A5, SLC17A2, SLC17A6, SLC20A1, SLC20A2, SLC22A23, SLC22A4, SLC25A39, SLC25A47, SLC26A9, SLC2A13, SLC30A7, SLC35E2B, SLC35E4, SLC35F6, SLC38A12, SLC38A7, SLC38A9, SLC41A2, SLC45A2, SLC46A1, SLC4A3, SLC6A1, SLC6A13, SLC6A6, SLC6A8, SLC8A2, SLC9A3, SLC9A4, SLC9A8, SLCO1B1, SLCO6A1, SLTM, SMAD6, SMARCA4, SMC1A, SMC4, SMC5, SMIM9, SMTN, SMU1, SNRK, SNRNP200, SNRPN, SNTB2, SNX11, SNX21, SORBS2, SORBS3, SORCS3, SOX9, SP3, SP4, SP9, SPAG8, SPANXN1, SPATA13, SPATA20, SPATA2L, SPATA31F1, SPATA31G1, SPATA9, SPDYA, SPECC1, SPEG, SPESP1, SPHK1, SPMIP5, SPRED2, SPTAN1, SPTBN2, SRGAP3, SRM, SRRM3, SRRT, SSPN, ST3GAL2, ST6GALNAC1, STAB1, STAB2, STARD3, STARD8, STARD9, STAT3, STAU1, STK11IP, STK17B, STK32A, STK38, STKLD1, STRIP2, STRN, STRN3, STX16, STX4, STXBP4, SUCLA2, SUCO, SUFU, SUN1, SUPT6H, SUSD1, SV2A, SVEP1, SVIL, SYN3, SYNE1, SYNE2, SYNE3, SYT10, SYT15, SYT9, SYTL3, TACC1, TAF1C, TAF3, TAF5L, TAF7, TAL1, TAOK1, TAOK2, TAS1R1, TAS1R3, TASOR, TBC1D17, TBC1D25, TBC1D4, TBC1D8, TBC1D9, TBC1D9B, TBCCD1, TBCD, TBCE, TBK1, TBL1X, TBL1XR1, TBPL1, TBR1, TBX1, TBX4, TCAF1, TCF12, TDP1, TEAD2, TECR, TEKT2, TEKTL1, TENM2, TENM3, TERT, TESK1, TEX101, TEX2, TF, TFEB, TG, TGFB1, TGM5, TGM6, TGOLN2, TGS1, THAP4, THOC6, THOP1, THSD4, TIA1, TIAM1, TIFA, TIMP3, TJP2, TJP3, TLE1, TLK1, TLL1, TM9SF4, TMC3, TMC4, TMC6, TMEM102, TMEM120B, TMEM131, TMEM143, TMEM151A, TMEM151B, TMEM160, TMEM178A, TMEM187, TMEM198, TMEM200C, TMEM204, TMEM222, TMEM229A, TMEM68, TMPRSS11D, TMPRSS6, TMPRSS9, TMTC3, TNFAIP8, TNFRSF11A, TNIP3, TNKS2, TNN, TNPO3, TNXB, TOM1, TONSL, TOP2B, TOPAZ1, TOX, TP53, TP53BP1, TP53BP2, TP53RK, TPST2, TRAF2, TRAF3IP2, TRAM1L1, TRANK1, TRAPPC6B, TREH, TRIM25, TRIM40, TRIM66, TRIM9, TRIP12, TRMT10C, TROAP, TRPV5, TRRAP, TSC2, TSC22D1, TSFM, TSHR, TSHZ1, TSNARE1, TSR1, TSTD2, TTC19, TTC27, TTC39B, TTI1, TTK, TTLL5, TTN, TUBGCP2, TUBGCP6, TULP2, TULP3, TWF2, TXLNG, TXNDC5, U2SURP, UBE2Q1, UBE2R2, UBE2W, UBE3B, UBE4B, UBL7, UBN1, UBOX5, UBP1, UBR3, UBR4, UBR5, UCKL1, UEVLD, UFL1, UGT8, ULK2, UMPS, UNC119B, UNC13B, UNC13C, UNC45A, UNK, URI1, USB1, USH2A, USP13, USP14, USP45, USP5, USP54, UTP20, UTP4, VARS2, VAT1, VCAN, VDR, VNN1, VPS13B, VPS26A, VPS53, VPS54, VPS8, VWF, WAC, WDR12, WDR18, WDR19, WDR24, WDR36, WDR55, WDR64, WDR90, WDR97, WDTC1, WHRN, WNK4, WNT5B, WNT6, WNT9B, WWC1, WWC2, XIRP2, XPO5, XPO6, XYLT2, YBX2, YJU2, YLPM1, ZAN, ZAP70, ZBED11, ZBED4, ZBED6, ZBTB18, ZBTB20, ZBTB37, ZBTB45, ZBTB7B, ZC3H11A, ZC3H11D, ZC3H3, ZDHHC11, ZFAND4, ZFHX2, ZFHX3, ZFHX4, ZFP14, ZFP28, ZFP64, ZFR2, ZIC1, ZKSCAN3, ZMIZ1, ZMYM3, ZMYM5, ZMYND12, ZNF106, ZNF112, ZNF136, ZNF142, ZNF157, ZNF165, ZNF197, ZNF219, ZNF260, ZNF263, ZNF292, ZNF311, ZNF317, ZNF354B, ZNF423, ZNF436, ZNF462, ZNF469, ZNF48, ZNF486, ZNF517, ZNF541, ZNF579, ZNF583, ZNF594, ZNF596, ZNF598, ZNF608, ZNF615, ZNF641, ZNF646, ZNF667, ZNF687, ZNF700, ZNF71, ZNF746, ZNF768, ZNF775, ZNF81, ZNF844, ZNF850, ZNRF4, ZP1, ZSCAN23, ZSWIM8, ZUP1
Column: 41388_2022_2221_MOESM3_ESM.xlsx-EEC-5-SYMBOL
Caption: depth (range = 30–70×), recording the somatic variants identified in each sample (Supplementary Table **S1**)  Supplementary Table S1

Paper: PMC8956509 (part 1 of 2)
